Paper: PMC13701511
Source: Rummagene, which extracts columns of genes from supplementary tables. Genes are given as human symbols even where the study used another organism, and not in the table's order.

Column: v1.xml-Table_2-Gene
Genes (8): CD36, MRC1, IL1B, VSIG4, AQP9, TLR4, SPP1, MARCO
